Gene lists read by software from the paper's tables and supplementary files (Rummagene). Names were converted to human gene symbols, whatever the organism studied; row order is not kept.

Genes (1059): ABCA2, ACHE, ACKR4, ACRBP, ACSBG2, ACSL5, ADA, ADAM18, ADAM33, ADAM8, ADAMDEC1, ADAMTS13, ADAMTS3, ADAMTSL2, ADAMTSL4, ADCY2, ADGRB3, ADGRE3, ADORA2B, ADORA3, AEBP1, AFMID, AGER, AGRN, AGT, AIF1, AIMP2, AKAP8L, AKR1C3, ALDH1A3, ALDH3A1, ALDH3B1, ALDOC, ALKBH7, ALOX15, ALOX5, ALOX5AP, ALPK2, ALYREF, AMDHD2, AMPD3, ANAPC2, ANGPTL7, ANKRD9, ANKS3, ANO9, ANXA9, AOC1, APRT, ARFGAP1, ARHGAP45, ARHGAP8, ARHGDIG, ARHGEF5, ARL4D, ARL6IP4, ARMC12, ARNT2, ARPC5L, ATP1B1, ATRIP, AVPI1, AXIN2, B3GAT2, B4GALNT1, B4GALNT4, B9D1, BAIAP3, BAMBI, BASP1, BATF3, BCAS4, BCL2L15, BCL7C, BEND6, BEX2, BGLAP, BHLHA15, BICC1, BICDL1, BIN1, BIN2, BLK, BLM, BLNK, BMP7, BMP8B, BNC1, BOP1, BPI, BRICD5, BTK, BUB1, C1QA, C1QC, C1QL1, C1QTNF1, C1QTNF2, C1QTNF3, C2, C3AR1, C4BPA, C5AR1, C5AR2, CA11, CA13, CA14, CA9, CACNA2D2, CALML4, CAMK2N2, CAMSAP3, CAPG, CARD11, CARD9, CARMIL2, CARNS1, CARS1, CATSPER4, CCBE1, CCDC134, CCDC138, CCDC154, CCDC159, CCDC166, CCDC184, CCDC24, CCDC3, CCDC85C, CCDC88B, CCL24, CCL26, CCL5, CCN4, CD109, CD19, CD1E, CD200R1, CD22, CD300LB, CD37, CD53, CD55, CD68, CD79A, CD79B, CD86, CDA, CDC26, CDC42EP5, CDCP1, CDH1, CDH11, CDH18, CDH20, CDH24, CDK3, CDKN1A, CDPF1, CEACAM16, CEBPD, CEBPE, CENPE, CENPM, CFAP251, CFB, CFI, CFP, CGN, CGNL1, CGREF1, CHCHD6, CHRD, CHST13, CHTF18, CIITA, CITED4, CKS2, CLEC11A, CLEC12A, CLEC4A, CLEC4E, CLEC4F, CLIC5, CMAS, CNKSR2, CNN2, CNPY2, CNTN2, COL13A1, COL14A1, COL16A1, COL1A1, COL1A2, COL21A1, COL26A1, COL27A1, COL4A5, COL6A5, COL8A1, COLEC12, COLQ, COMMD4, CORIN, CORO1A, CORO6, CPNE5, CPZ, CRACDL, CRB2, CRB3, CRELD2, CRIP1, CRIP3, CRISPLD1, CRISPLD2, CRLF1, CRLF2, CRLS1, CROCC2, CRYM, CSF1R, CSF2RB, CSF3, CST3, CST6, CTH, CTHRC1, CTLA4, CTPS1, CTSS, CTSZ, CTXN1, CXCL13, CXCL6, CXCL9, CXXC5, CYTH4, DEAF1, DEF6, DEGS2, DENND1A, DENND1C, DENND6B, DGKI, DHRS9, DIPK1B, DLEC1, DLG3, DLL3, DMBT1, DNAJC17, DNLZ, DOHH, DOK2, DOK3, DPEP2, DPM3, DPP4, DPT, DRC12, DRC4, DSG2, DSP, DTX2, DUOXA2, DUSP15, DUSP4, EFEMP2, EFNA4, EIF5B, ELMO3, ELN, EMG1, EMILIN1, EMP3, EMX2, ENO2, ENTREP1, EPB41L4B, EPHB3, EPOP, EPOR, EPPK1, EPS8L2, EPYC, ERBB3, ERICH2, ERP27, ERRFI1, ESRP2, ESYT3, ETV2, ETV4, EVA1A, EVPL, EXOC3L4, EXOSC4, EXOSC5, EXOSC6, EZH2, EZR, F13A1, FABP1, FABP7, FADS2, FADS6, FAM107B, FAM163A, FAM180A, FAM20A, FAM221B, FAM50A, FBL, FBLN1, FCER1A, FCER1G, FCGR1A, FCGR2B, FCHO1, FERMT3, FGD2, FGF18, FGF3, FGF9, FHOD1, FIGNL2, FKBP10, FKBP11, FKBP2, FKBP5, FLRT2, FLT3, FMO2, FMOD, FN1, FOLR2, FOLR3, FOXM1, FOXN4, FOXS1, FRMD4B, FSTL3, FXYD5, FYB1, FZD2, GAL3ST1, GAL3ST2, GALNT6, GALNTL5, GALR3, GAPT, GAR1, GAS1, GATA1, GATA5, GATA6, GCHFR, GCNT1, GDPD2, GFRA4, GGT5, GHRH, GIMAP1, GINS4, GJB3, GJB4, GJB5, GLI3, GLIS2, GMFG, GMIP, GNA15, GNAZ, GNB1L, GNB3, GNG8, GNL3, GNMT, GPATCH4, GPBAR1, GPM6A, GPR34, GPR35, GPR37, GPR68, GPRC5A, GPRC5C, GPX1, GRAMD2A, GRAP2, GRHL3, GRIK5, GRTP1, GSDMD, GTPBP4, HAL, HAVCR1, HCK, HCN2, HDC, HEPACAM, HEPH, HES6, HES7, HHATL, HIVEP3, HK3, HMGN5, HOGA1, HOMER3, HPCAL4, HPGD, HPN, HSD11B2, HSH2D, HSPA6, HTR1B, HTR1D, HTRA4, ICAM3, ID1, IFI30, IFI6, IFT27, IFT43, IGFBP2, IGFBP6, IGFLR1, IGSF1, IGSF5, IGSF8, IKBKE, IL11, IL17D, IL17RB, IL18, IL1A, IL1R2, IL1RN, IL24, IL27, IL27RA, IL33R, IL34, IL4I1, INAFM1, INPP5J, INSRR, IQANK1, IQGAP2, IRF5, ISM1, ISOC2, ITGA2B, ITGAM, ITIH4, ITPR3, JAML, JCHAIN, JMJD6, JPH4, KAZALD1, KBTBD6, KCNA6, KCNC2, KCNG1, KCNIP3, KCNK13, KCNK5, KCNN4, KCP, KIF12, KIF22, KLC3, KLF5, KLHDC4, KLHDC8A, KLK10, KLK8, KLK9, KPNA2, KRT18, KRT19, KRT23, KRT7, KRT8, KRT80, LAG3, LAMP5, LAPTM5, LAT, LAT2, LAYN, LCP1, LDHA, LENG9, LGALS3, LGR5, LHB, LIF, LIMK1, LINGO1, LIPA, LIPC, LLGL2, LMO7, LONRF3, LPAR3, LPAR5, LRFN5, LRP4, LRRC23, LRRC25, LRRC8E, LRRN4, LSM7, LSP1, LSR, LST1, LTB, LTBP3, LTC4S, LTV1, LUC7L, LY6E, LY86, LY9, LYPD1, LYVE1, MAP4K1, MAPK12, MAPK13, MAPK15, MAPK4, MARCHF1, MATK, MBOAT1, MBP, MCOLN2, MCRIP2, MCTP2, MCUB, MEDAG, MEI1, MELTF, MEST, MET, METRNL, METTL1, MFAP2, MFAP4, MGMT, MGP, MIA, MIEN1, MIF, MIS18BP1, MISP3, MKI67, MLPH, MMP23B, MN1, MND1, MOB2, MPP7, MPPED1, MPZL2, MRGPRF, MRPL28, MRPS25, MRTO4, MS4A1, MS4A2, MS4A7, MSLN, MUC4, MVB12A, MVD, MVP, MXD3, MXRA5, MYB, MYBPC2, MYL4, MYO1G, MYO5C, MYRF, MZT2B, NAA10, NAA38, NAPRT, NCF1, NCF2, NCF4, NCR3, NDOR1, NECAB2, NECAB3, NFAM1, NFE2, NFE2L3, NHP2, NKAIN1, NLRP3, NME3, NNMT, NOC2L, NOL3, NOP56, NOP58, NOP9, NPAS1, NPL, NPM3, NPW, NR2C2AP, NRG1, NRG2, NRN1, NSG1, NT5C, NT5C3B, NT5E, NTF4, NTM, NTMT1, NUDT14, NUP210, NUPR1, NXPH4, OAT, OLFML2B, OLR1, ORAI1, OSR1, P2RY12, P3H3, PABPC1L, PACSIN1, PADI2, PADI4, PAFAH1B3, PAGR1, PAK6, PARD6B, PARVG, PAX8, PCDH10, PCLAF, PDCD1, PDF, PDGFC, PDLIM2, PDLIM3, PDLIM4, PDPN, PDZK1IP1, PELP1, PERP, PFDN6, PFKP, PGF, PGLS, PGS1, PHF19, PHF24, PHYHIP, PI16, PI3, PIH1D1, PINX1, PKHD1L1, PKIB, PKP1, PLA1A, PLA2G5, PLAC8, PLAC9, PLCB2, PLEKHA7, PLEKHJ1, PLPP2, PLPP7, PNMT, POLA2, POLR2F, POLR2L, POU2AF1, POU2F2, PPFIA4, PPL, PPP4C, PRAM1, PREB, PRG4, PRKAG3, PROCR, PROS1, PRPH, PRR15L, PRR22, PRR36, PRR5, PRR7, PRRT2, PRSS23, PRSS36, PRXL2B, PSMG3, PSTPIP1, PTCRA, PTGFRN, PTGIS, PTGS1, PTPN18, PTPN6, PTPN7, PTPRCAP, PTPRF, PTPRH, PTPRO, PTPRQ, PUS1, PUSL1, PVALB, PYM1, QPRT, RAB15, RAB26, RAB32, RAB36, RAB44, RAB6B, RAB7B, RAMP1, RANBP1, RANGAP1, RAPGEFL1, RARRES1, RASGRP4, RASSF10, RBM38, RBPJL, RCN3, RECQL4, RELT, RENBP, RETN, REXO4, RGCC, RGS10, RGS14, RGS4, RGS9, RHBDL1, RHEX, RHOD, RHOU, RHPN1, RHPN2, RIN1, RIPK4, RNF112, RNF208, RNF39, ROBO3, ROM1, RORC, RP9, RPL3L, RPL7A, RPP25, RPP38, RPP40, RRM2, RRP1, RRP7A, RRP9, RRS1, RSPO1, RTKN, RTN4RL1, RUVBL1, S100A13, S100A14, S100A2, S100A4, S100A5, S100A9, S1PR5, SACK1G, SALL2, SAP25, SBSN, SBSPON, SCAMP5, SCEL, SCG5, SCN1B, SCNN1B, SDC1, SDC4, SDS, SEC14L2, SEC62, SELENOH, SELENOM, SELENOP, SELPLG, SEM1, SEMA3B, SEMA3D, SEMA4A, SERGEF, SERPINB10, SERPINF1, SERPINF2, SF3B5, SFI1, SGCA, SH2D1A, SH3BP1, SH3BP2, SH3GL3, SH3RF2, SHANK2, SHCBP1, SHD, SHF, SHISA8, SHROOM3, SIRPB2, SLAMF1, SLAMF7, SLC10A5, SLC11A1, SLC12A8, SLC12A9, SLC15A1, SLC15A3, SLC17A7, SLC17A9, SLC1A1, SLC26A9, SLC27A4, SLC2A6, SLC30A3, SLC34A3, SLC37A2, SLC45A3, SLC45A4, SLC47A1, SLC47A2, SLC4A3, SLC6A14, SLC7A1, SLC7A5, SLC7A8, SLC9B2, SLIT1, SLX9, SMIM5, SMIM8, SMKR1, SMPD2, SMPDL3A, SMTNL1, SNAP25, SNRNP70, SNRPD1, SNTG2, SOCS3, SP5, SPACA6, SPEF1, SPEG, SPI1, SPIB, SPIDR, SPMIP11, SPNS3, SPOCK1, SPON2, SPRN, SPSB1, SRGN, SRP19, SRRM3, ST14, STAB1, STAC2, STARD10, STC1, STK25, STKLD1, STMN3, STRA6, STX1B, SURF6, SUSD3, SUSD4, SYK, SYNPR, SYT15, SYT8, SYT9, SYTL1, TACC3, TANGO2, TARS3, TBC1D10C, TBC1D2, TCN1, TEDC1, TENT5B, TESC, TEX26, TEX9, TFPT, TGFA, TGFB3, TGM1, TGM2, TH, THAP7, THBS3, THOP1, THSD4, THY1, TIMD4, TIMM10, TIMM8A, TIMP1, TIPE2, TJP3, TLE1, TM4SF5, TMEM102, TMEM139, TMEM150B, TMEM151A, TMEM156, TMEM160, TMEM176A, TMEM176B, TMEM184A, TMEM238, TMEM37, TMEM59L, TMEM63C, TMEM86B, TMEM98, TMIGD3, TMUB1, TNFRSF13C, TNFRSF18, TNFRSF25, TNFRSF6B, TNIP2, TNK1, TNNC1, TNNI1, TNNI2, TNNT1, TNNT3, TOP2A, TP53RK, TPBG, TPD52L1, TPPP, TPPP3, TPRA1, TPSB2, TRAF2, TRAF3IP3, TREM1, TREM2, TREML1, TREX1, TRIB3, TRIM29, TRIM31, TRIM6, TRIR, TRMT1, TRMT44, TRMT61A, TRMT9B, TRNP1, TRPV2, TSPAN11, TSPAN32, TSPAN4, TSPAN5, TSPO, TSPOAP1, TSSC4, TTC22, TTC7A, TTK, TUBA4A, TWIST2, TXNRD2, TXNRD3, TYROBP, UBE2C, UBE2S, UCP1, UFSP1, UNC13D, UNC5C, UPF2, UPK1B, UPK3B, USH1C, USP35, VAV1, VCAN, VEPH1, VIPR2, VNN2, VSIG4, VWA5B2, WAS, WDR38, WDR4, WDR46, WDR89, WDR91, WFIKKN1, WFIKKN2, WHR1, WNK4, WNT10A, WNT2B, WNT4, WNT5B, WNT9A, WRAP53, WT1, WWC1, XDH, XRCC3, YPEL4, ZACN, ZBTB7C, ZFAND2A, ZFPM1, ZGPAT, ZMYND19, ZNF165, ZNF385B, ZNF428, ZNF444, ZNF469, ZNF579, ZNF593, ZNHIT6
Column: 42003_2023_4523_MOESM3_ESM.xlsx-D3-Unnamed_33
Caption: Across all 250 adipose tissue samples, a total of **1**  Supplementary Data 1-45

Genes (965): AAK1, ABCA12, ABCA7, ABCB11, ABCB9, ABCC11, ABCC12, ABCC2, ABCC6, ABCG5, ABCG8, ABI2, ABR, ABTB3, ACER1, ACKR1, ACOX2, ACSBG2, ACTA2, ACTBL2, ACTG2, ACVR2B, ADAM18, ADAMTS14, ADAMTS17, ADAMTS8, ADAMTS9, ADCY8, ADGRB2, ADGRF4, ADGRL3, ADGRL4, AGBL1, AGMAT, AHR, AKAP3, AKAP6, ALAS2, ALDH1A2, ALDOC, ALK, AMBP, AMER3, AMHR2, AMOT, ANHX, ANK3, ANKDD1B, ANKK1, ANKRD24, ANKRD53, ANKRD63, ANKRD66, ANKS1B, ANO1, ANO2, ANO3, APLNR, APOA4, APOB, APOE, APRT, AQP5, AR, ARHGAP24, ARHGAP36, ARHGAP8, ARHGEF15, ARMC3, ARSI, ASAH2, ASB18, ASIC1, ASPM, ASS1, ASTN1, ASXL3, ATOH1, ATP12A, ATP1A2, ATP1B2, ATP2A3, ATP2B3, ATP7B, AWAT2, B3GALT5, B3GNT4, B4GALNT2, B4GALNT3, BARHL1, BCAR3, BCL11A, BCR, BEAN1, BEND3, BEND4, BFSP1, BNC1, BOK, BPIFB1, BPIFB2, BPIFB3, BPIFB4, BRINP2, BRINP3, BTN1A1, BTNL9, C1QTNF6, CA7, CA8, CABP1, CACNA1B, CACNA1C, CACNA1D, CACNA1E, CACNA1F, CACNG2, CACNG6, CADPS, CALB1, CALCR, CALHM1, CAMK1G, CAMKV, CAPN11, CAPN13, CARMIL3, CASP14, CASR, CATSPERG, CBLN1, CBLN2, CCDC13, CCDC180, CCDC185, CCDC3, CCDC33, CCDC57, CCDC81, CCIN, CCNB1, CCNJL, CD300LG, CD70, CDC25A, CDC42EP5, CDCP1, CDH1, CDH11, CDH15, CDH22, CDH23, CDKL4, CEACAM18, CELF3, CELF5, CELF6, CELSR2, CEMIP, CERS3, CES5A, CFAP221, CFAP57, CFAP77, CHAT, CHRDL2, CHRNA1, CHRNA2, CHRNA7, CHRNB2, CISH, CLDN3, CLEC3B, CLSTN2, CLVS2, CNGA2, CNGA4, CNGB1, CNNM1, CNTNAP2, CNTNAP4, COL13A1, COL17A1, COL18A1, COL24A1, COL4A3, COL4A6, COL9A3, COXFA4L2, CPT1C, CPVL, CRB1, CREB3L3, CREG2, CRNN, CRYBB3, CRYM, CSMD1, CTRC, CXCL12, CXCR3, CXXC4, DACH1, DACT3, DAPK2, DBX1, DGKI, DIPK1C, DIPK2B, DISP3, DLG3, DLGAP1, DLGAP3, DLX6, DMRT3, DNAAF1, DNAAF2, DNAH10, DNAH11, DNAH2, DNAH8, DNAH9, DNER, DNHD1, DOC2B, DOCK3, DOCK5, DPF3, DPYSL5, DRC11, DRD2, DTX4, DYNC2I2, DYSF, E2F7, EDAR, EDNRA, EFCAB8, EFR3B, EGFLAM, EGR4, ELAPOR1, ELL3, EML5, EMX1, ENC1, ENG, ENPP7, ENTREP2, EPB41L4B, EPHA10, EPHA4, EPHB6, ERC2, EREG, ERICH3, ESRRG, ESYT3, ETV3L, ETV4, EXOC3L1, F12, FAAH, FAIM2, FAM124A, FAM131B, FAM135B, FAM151A, FAM167A, FAM167B, FAM181A, FAM184B, FAM186A, FAM187A, FAM3D, FAT2, FAT3, FBN3, FBXL22, FBXO41, FCGBP, FCRL4, FER1L5, FEZ1, FGD5, FGF23, FGF5, FGF6, FGFR2, FGFR4, FHAD1, FIGLA, FLNA, FNDC9, FOXA1, FOXB2, FOXG1, FOXP3, FREM1, FREM2, FREM3, FRK, FRMD5, FRMPD1, FRMPD2, FSCN3, FSD1, FSIP2, FSTL4, FTCD, FXYD6, GAB3, GABRA3, GABRB1, GABRB3, GABRD, GABRQ, GAD1, GAL, GALNTL6, GATA3, GATA4, GCGR, GCM1, GCM2, GDPD2, GFRA2, GINS2, GIPC3, GJA5, GJD4, GK5, GLP1R, GLRA1, GLYCTK, GMNC, GP2, GPA33, GPR132, GPR150, GPR21, GPR26, GPRIN1, GPRIN3, GRAMD1B, GRB7, GREB1, GREB1L, GRIA2, GRID2IP, GRIK2, GRIK3, GRIK5, GRIN2A, GRIN2B, GRM1, GRM3, GRM5, GRM7, GSKIP, HCN3, HDGFL1, HEY2, HKDC1, HNF1A, HNF1B, HOXA13, HOXC12, HPSE, HS6ST3, HSD17B1, HSD17B14, HTR1A, IER5L, IFNLR1, IGF2BP3, IGSF5, IGSF9, IHH, IL17RD, IL36R, ILDR1, IMPG2, INO80D, INPP5J, INSYN2A, INSYN2B, IPO11, IRAG1, IRF6, IRS4, ISLR2, ISM2, ISX, ISYNA1, ITGA3, ITGAD, ITGB4, ITIH6, ITPRID1, JAK3, JAKMIP1, JAM2, KASH5, KCNA4, KCNA6, KCNB1, KCND1, KCNH1, KCNJ2, KCNJ5, KCNK10, KCNK18, KCNMA1, KCNQ3, KCP, KCTD8, KDF1, KHDC3L, KHDRBS2, KIAA1210, KIAA1217, KIAA1549, KIAA1549L, KIAA1755, KIAA1958, KIAA2012, KIF18B, KIF19, KIF26B, KLF14, KLHDC7A, KLHL29, KLK12, KLK6, KLK7, KLRG2, KPRP, KRABD2, KRT3, KRT38, KRT4, KRT7, KRT74, KRT77, KRT79, KSR2, KY, LAMC3, LARGE2, LBH, LCT, LDLRAD1, LGR5, LHFPL4, LMNTD1, LOXHD1, LRATD1, LRFN1, LRFN2, LRGUK, LRIT1, LRP2, LRRC14B, LRRC20, LRRC30, LRRC3B, LRRC3C, LRRC55, LRRN4, LRRTM1, LRRTM3, LSMEM2, LYPD8, LZTS1, MAGEL2, MAJIN, MAMLD1, MAP1B, MAP2, MAP3K1, MAP3K13, MAP3K8, MAP6, MAP6D1, MAPK4, MARCHF4, MARCOL, MARVELD3, MAS1, MAST3, MATN4, MBOAT2, MCCD1, MCIDAS, MCTP2, ME3, MED12L, MEGF10, MEGF11, MEIKIN, MELTF, MFAP3L, MFRP, MGAM, MICU3, MISP, MKI67, MLC1, MMP17, MMP23B, MOBP, MORN3, MOV10L1, MPO, MPP7, MRGPRF, MRNIP, MS4A10, MTCL1, MTMR7, MTNR1B, MUC3A, MUC4, MYCN, MYH11, MYH7B, MYL9, MYO10, MYO16, MYO1A, MYO1B, MYO1D, MYO5B, MYO7A, MYO7B, MYRFL, NALF1, NAV1, NAV2, NBEA, NBEAL1, NCAN, NCR1, NEBL, NEFL, NELL2, NEURL1B, NGFR, NHSL2, NHSL3, NKX2-6, NLGN4X, NLRC5, NLRP13, NLRP8, NMU, NNAT, NOS1, NOTCH3, NOX4, NPAS1, NPHS1, NPSR1, NR1I2, NR5A1, NRCAM, NREP, NRG1, NRGN, NRIP2, NRXN1, NRXN2, NT5M, NTNG2, NTRK3, NUDT11, NWD1, NWD2, NXPE2, NXPH3, NYAP2, OBSCN, ODAD2, OGDHL, ONECUT1, OOEP, OPCML, OPRD1, OSTM1, OTOF, OTOG, OTOP1, OXCT2, P2RX1, P2RY4, PABPC1L, PAH, PAK5, PANK1, PAOX, PAPPA, PAPPA2, PARVB, PASD1, PAX2, PAX3, PAX4, PAX5, PAX6, PCBP3, PCDH1, PCDH10, PCDH12, PCDH15, PCDH17, PCDH8, PCLO, PDE11A, PDE1C, PDE9A, PDGFA, PDIA5, PENK, PGBD5, PGLYRP2, PGM5, PIANP, PIK3IP1, PIPOX, PITPNM3, PIWIL2, PKD1L2, PKD2L1, PKHD1, PLA2G4D, PLA2G4E, PLCB4, PLCH1, PLCXD3, PLEKHG6, PLEKHH1, PLXNA2, PLXNB1, PMFBP1, PML, PNMA2, PNMA8A, PODXL, POLE, POU3F4, POU4F1, PPM1E, PPM1H, PPP1R16B, PRAG1, PRDM13, PRDM14, PRDM16, PRKACB, PRKCB, PRKG2, PRMT8, PRPH, PRR16, PRRG3, PRRX2, PRSS16, PRSS22, PSD2, PTCHD1, PTH1R, PTP4A3, PTPN5, RAPGEF5, RAPH1, RAPSN, RASGRF1, RASGRF2, RASL12, RBFOX1, RBM20, RBP1, RBP3, RCAN2, RD3, RFX4, RGL3, RGR, RGS16, RGS7BP, RGS8, RGSL1, RHBDL3, RHCG, RHOBTB2, RHPN2, RIIAD1, RIMBP2, RIMS2, RIPPLY2, RMI2, RNF150, RNF186, RNF222, RNF43, ROS1, RPL37A, RRAD, RSPH4A, RSPO1, RSPO4, RTL1, RUFY4, RUNX2, RXFP3, RYR3, S100G, SACK1A, SACK1B, SACK1C, SAG, SALL1, SAMD5, SARDH, SCARB1, SCN10A, SCN11A, SCN3A, SCN4B, SCN8A, SCNN1B, SCTR, SCUBE1, SCUBE3, SDC1, SEMA3A, SEMA5A, SEMA6A, SERINC5, SERPINA1, SERPINA5, SERPINB11, SERTM1, SFMBT2, SFTPB, SFXN2, SGK2, SH2B2, SH2D2A, SH2D7, SH3KBP1, SHC3, SHISA9, SHISAL1, SHROOM2, SHROOM3, SIDT1, SIPA1L1, SLC10A4, SLC12A2, SLC12A3, SLC12A8, SLC17A6, SLC18A2, SLC1A4, SLC1A6, SLC1A7, SLC22A14, SLC22A3, SLC22A7, SLC26A4, SLC27A1, SLC30A10, SLC30A8, SLC34A1, SLC34A2, SLC43A2, SLC45A1, SLC4A10, SLC4A8, SLC52A3, SLC5A1, SLC5A7, SLC60A1, SLC6A1, SLC6A11, SLC6A5, SLC7A14, SLC7A4, SLC7A6, SLC9A2, SLCO5A1, SLIT1, SLITRK3, SLITRK5, SMIM17, SMIM32, SNX29, SNX32, SOHLH1, SORBS2, SORCS3, SOWAHA, SOWAHB, SOX4, SP7, SP8, SPATA32, SPATA46, SPATA6, SPP2, SPPL2C, SPTBN2, SPTBN4, SRGAP3, SRRM4, ST18, ST6GALNAC1, ST8SIA3, ST8SIA5, ST8SIA6, STAB2, STAC, STC2, STEAP3, STK32B, STK33, STOX2, STRC, STXBP1, STXBP5, STXBP5L, SULT1C2, SUN5, SV2A, SYNDIG1L, SYNJ2, SYT1, SYT11, SZT2, TACR1, TANC2, TBR1, TBX22, TCAF2, TCF23, TCF4, TCHH, TCL1A, TCN2, TECTA, TEKT3, TEKT5, TEKTL1, TENM1, TENT5A, TEX35, TEX52, TFAP2A, TG, TGM6, THAP10, THSD4, THSD7A, TLDC2, TLE6, TMC2, TMC3, TMC7, TMEM119, TMEM145, TMEM178B, TMEM26, TMEM44, TMPRSS2, TMPRSS4, TNFRSF19, TNN, TNR, TNS4, TOGARAM2, TOX, TOX2, TP63, TPBG, TRANK1, TRAPPC9, TREH, TRERF1, TRHDE, TRHR, TRIL, TRIM42, TRIM50, TRPC6, TRPC7, TRPM4, TRPM6, TRPM8, TRPV3, TRPV6, TSHR, TSNAXIP1, TSPEAR, TTC22, TTC24, TTC6, TTLL11, TTN, TTYH2, TUBAL3, UBA7, UGT8, UMODL1, UNC13A, UNC5C, UPK2, USHBP1, USP13, USP43, VAT1L, VAX2, VILL, VOPP1, VRTN, VSIG10L2, VSTM2L, VSX1, VSX2, VWA2, VWA3A, VWF, WDR31, WDR49, WDR62, WDR88, WFDC1, WNK2, WNT5B, WSCD1, XDH, XKR4, XKR5, XKR7, XKRX, ZBTB20, ZBTB25, ZDHHC19, ZDHHC22, ZFHX3, ZFYVE19, ZIC4, ZNF185, ZNF311, ZNF521, ZNF536, ZNF618, ZNF648, ZNF704, ZNF821, ZNF827, ZNF831, ZSWIM5, ZYG11A
Column: 42003_2023_4523_MOESM3_ESM.xlsx-D3-Unnamed_36
Caption: Across all 250 adipose tissue samples, a total of **1**  Supplementary Data 1-45

Genes (114): ADAM33, ADORA2B, AKIRIN2, AKT2, APCDD1, ATF4, ATP6V0C, ATXN2L, AVPI1, BRD2, BZW2, CACTIN, CAPN15, CCDC59, CD68, CDKN1A, CEBPA, CEBPB, CEBPZ, CFL1, CIART, CIRSR, CMAS, CORO2B, CRKL, CXCL16, CXXC5, DDIT4, DGCR8, DKC1, DNAJB6, DPF2, DUSP4, DVL1, EIF4A1, ERF, ESF1, FFAR4, FHOD1, FKBP5, FOSL2, GADD45A, GFPT2, GTF3A, HCN2, HERPUD1, HEXIM1, HMOX1, HNRNPAB, HSPA1A, ITM2C, JUN, JUNB, KIF1C, KLF15, LENG8, LONRF3, LPIN1, MAFF, MAFG, MAP2K7, MARK1, MEDAG, METTL3, MEX3D, MIX23, MKNK2, MRPS18C, MYC, NDEL1, NEXN, NFKBIA, NHERF1, NOP58, NUCLEOLIN, PER1, PFKFB4, PIM3, POLR1F, PPP2R5B, PPTC7, RAB5C, RBM38, RHEB, RIOK2, RSL1D1, SAFB, SERHL2, SF3B4, SFRP5, SGPL1, SH3BP5, SLC25A11, SPRY4, SQSTM1, SRSF7, STIP1, SUMO1, TAF15, TH, TLNRD1, TMBIM1, TMEM175, TPM4, TPSB2, TRIP10, YBX1, YBX3, YRDC, ZBTB16, ZCCHC9, ZFP36, ZNF503, ZXDC
Column: 42003_2023_4523_MOESM3_ESM.xlsx-D3-Unnamed_39
Caption: Across all 250 adipose tissue samples, a total of **1**  Supplementary Data 1-45

Genes (111): ABCC8, ABCD2, ABTB3, ACTA2, ADAMTS20, ADGRL4, AHR, ALDH1A2, ANO1, ANO3, APBA2, APLNR, AREG, ARHGEF3, ARMH1, ATP10B, BDNF, BEND4, BFSP1, BMP5, CACNA1B, CACNA1E, CCNJL, CDH15, CISH, CLDN10, CSMD1, DES, DIPK1C, DNAJC12, EDNRA, EPHA4, FAM216B, FAM221A, FANCF, FNDC5, GIPC3, GNLY, GP6, GRM5, HCAR1, HCAR2, IL16, IL17RD, INHBA, IRF6, JAM2, KCNMA1, KCNQ3, KCNT1, KIAA1958, KIF26B, LBH, LENEP, LRP2, MBOAT2, MGAM, MYH11, MYO10, MYO1H, NEDD4L, NET1, NHSL2, NOS1, NR5A2, NRXN1, NTN5, NTRK3, ODAD2, ONECUT1, PEBP4, PKIA, PLCB4, PPM1K, PPP1R3B, PPP1R9A, RASGRF2, RASGRP3, RIMS2, RORC, RPL37A, RUNX2, SCUBE1, SEMA5A, SEMA5B, SEMA6B, SHROOM3, SIM1, SLC6A1, SLCO5A1, SORCS3, SOWAHB, STAC, STX12, STXBP1, TCF4, TENM1, TENT5C, TNFRSF19, TOM1L1, TRIM42, TRIM62, TRPC6, TTC24, UNC5D, VWA5B1, VWF, WNK2, ZBTB20, ZNF395, ZNF827
Column: 42003_2023_4523_MOESM3_ESM.xlsx-D3-Unnamed_42
Caption: Across all 250 adipose tissue samples, a total of **1**  Supplementary Data 1-45

Genes (58): ACHE, ADAMTS16, AEN, ARMC12, CD68, CDCA2, CDKN1A, CFP, CMAS, CRABP2, CRISPLD2, CTHRC1, CTPS1, CXXC5, DGKA, DUSP4, EIF4A1, FBXO17, FCER1G, FHOD1, FIGNL2, FKBP5, FTSJ3, GADD45B, GLCE, GPSM1, HERPUD1, HPCAL1, HSPA8, ISM1, JDP2, KLHDC8A, KPNA2, LONRF3, MIA, MTHFD2, NIP7, PDXK, PNPLA3, POSTN, PPTC7, RBM38, RPP38, RSL1D1, SFRP5, SGPL1, SIX2, SLC17A9, SLC66A1, SLCO4A1, STIP1, TCN1, TOP1, TRIP10, TSPOAP1, TYROBP, XRCC3, ZBTB16
Column: 42003_2023_4523_MOESM3_ESM.xlsx-D3-Unnamed_45
Caption: Across all 250 adipose tissue samples, a total of **1**  Supplementary Data 1-45

Genes (110): ADAMTS18, AHR, AREG, ARHGAP6, ARL15, ARMH1, ATP8B4, AVPR1A, BCAR3, CCDC62, CCN3, CCNA2, CCR8, CCRL2, CDC14B, CFAP70, CNTN4, CSRNP3, CXCL6, CYSLTR1, DACH1, DIPK1A, DNAI7, DSN1, ELK4, EPHA4, ERICH3, ESR1, ETAA1, FAM149A, FAM169A, FEM1C, FREM1, FUT8, GATM, GDF5, GNA14, GNAI1, GPCPD1, HCAR1, HCAR2, IFT52, IL33, JAM2, KL, KLF12, KLHL3, KY, LHX6, LPAR6, LRIG3, LRRC3B, LRRC7, LYZ, MARCKS, MEOX1, MERTK, MSANTD2, N4BP2L1, NAV3, NEBL, NEDD4L, NR2F1, NRARP, NREP, NRP2, NRXN1, PDZRN4, PLA2G7, POPDC3, PPM1K, PTBP2, RAB9B, RAD18, RFLNB, RGS16, RGS2, RHOH, ROR1, SERTM1, SESN3, SETMAR, SGIP1, SGO1, SH2D4B, SLC40A1, SLC66A3, SLC6A2, SLITRK6, SNX10, SPAG4, STX11, SYTL2, TCF7, THSD7A, TMEM100, TMEM158, TMEM273, TOB1, TP53INP1, TTYH2, XPO1, ZBED5, ZC3H12C, ZFP1, ZFP36L1, ZGRF1, ZMAT1, ZNF461, ZNF521
Column: 42003_2023_4523_MOESM3_ESM.xlsx-D3-Unnamed_48
Caption: Across all 250 adipose tissue samples, a total of **1**  Supplementary Data 1-45

Genes (396): AAMDC, ABCF3, ACYP1, ADAM18, ADCY6, ADORA2B, ADRA2B, AEN, AGT, ALDH1A3, ALKBH4, ALKBH7, ALOX5, ANKRD9, ANTKMT, ARFGAP1, ARHGAP10, ARHGDIG, ARMC12, ARMC7, ARRDC2, ASMTL, ATF5, ATL2, ATP5IF1, ATP5MC1, ATP5MF, ATP6V1F, AURKAIP1, AVPI1, BAK1, BAX, BCAS1, BCKDHB, BCL7C, BGLAP, BIN1, BMP8B, BOLA2B, BRF1, C1QTNF1, C1QTNF5, CA11, CA9, CALY, CAMK1, CCDC12, CCDC124, CCDC137, CCDC167, CCDC188, CCDC28B, CCDC69, CCDC85C, CCDC9, CCER2, CD151, CD2BP2, CD63, CDH1, CDKN1A, CDPF1, CHCHD6, CHCHD7, CHDH, CIDEA, CLEC14A, CLTB, COLQ, CRABP1, CRIP1, CRMP1, CTDP1, CTSZ, CUEDC1, CXXC5, DDRGK1, DEXI, DHODH, DKKL1, DMBT1, DNAJB5, DNAJC1, DNLZ, DOHH, DPM3, DRAP1, DRC4, DUSP15, DYNLL2, ECI1, EDF1, EFHB, EGLN2, EIF4G1, EIF5B, EMC6, EMC9, ENSA, ENY2, ERC1, ERICH4, ESRRA, ESS2, ETFB, ETV2, EVPL, EXOSC4, FABP1, FAM178B, FAM20A, FAM234A, FAM50A, FAM78A, FCER1A, FHOD1, FIS1, FKBP2, FKBP4, FKBP5, FOLR2, FOXP2, FOXS1, FUS, GADD45GIP1, GALR3, GATD1, GCAT, GCHFR, GDPGP1, GGT5, GLRX2, GLUL, GOLGA7B, GPAT4, GPATCH4, GPR146, GRIN3B, GRK4, GSTZ1, GTF2F1, GTPBP4, HAS1, HDAC11, HDC, HES6, HHATL, HHIPL1, HMGN5, HMOX1, HOMER3, HOXC9, HPGD, HYPK, IFT27, IL17RC, ING1, ISM1, ITPK1, ITPKC, JOSD2, KCNK5, KCNN4, KLC2, KLF15, KLHDC4, KLHDC8A, KRT9, LAGE3, LAMTOR4, LENG1, LEP, LGALS1, LLGL2, LONRF3, LST1, LTC4S, LTO1, MBD3, MCRIP2, MEA1, METRNL, MFAP4, MGMT, MICAL3, MICOS10, MICOS13, MIEN1, MN1, MOSPD1, MRPL28, MRPL40, MRPL41, MRPL54, MRPS25, MTFP1, MTHFR, MVD, MYDGF, MYL4, MYL6, MYT1L, MZT2B, NAA38, NAPRT, NCF4, NDUFA1, NDUFA13, NDUFA6, NDUFAF2, NDUFAF8, NDUFB9, NDUFS6, NFIC, NHP2, NMRAL1, NOP9, NPAS1, NPM3, NT5C, NTMT1, NUDC, NUDT14, NUPR1, OPA3, OST4, P3H3, PAGR1, PARK7, PAXX, PCBP4, PDAP1, PDE6G, PDXK, PELP1, PES1, PET100, PFDN2, PFDN6, PGF, PGP, PGS1, PHPT1, PIN1, PITX3, PLA1A, PLAC9, PLEKHA4, PLEKHJ1, PLPP7, PNOC, POLR1G, POLR2L, POLR3H, POU2F2, PPL, PPP4C, PPP6R2, PPTC7, PREB, PRR15L, PRX, PSMD4, PSMG4, PSTPIP1, PTPA, PTPRT, PYM1, QPRT, RAB13, RAB15, RAB24, RAB44, RAB5IF, RABL6, RANGAP1, RBM38, RBM8A, REXO4, RGCC, RHBG, RILPL2, RNASEH2C, ROMO1, RPL36, RPLP2, RPP38, RPP40, RPS6KB2, RRBP1, RRP1, RTN4R, RTN4RL1, RUVBL1, RXRB, S100A14, S100A4, S100A8, SBSN, SCT, SCX, SDC4, SDSL, SELENOH, SELENOM, SEM1, SFRP5, SH2D3A, SH3GL1, SLC12A9, SLC25A22, SLC35H1, SLC39A7, SLC45A3, SLC66A2, SLC7A8, SLX9, SMIM12, SMIM8, SMTN, SNRNP25, SNRNP35, SNRNP70, SNRPA, SNRPF, SNX8, SPG7, SPINDOC, SPMIP11, SPSB1, SPTB, SSNA1, ST14, STKLD1, SURF6, TAF15, TCF23, TEN1, TFPT, TH, THAP7, THOP1, THYN1, TIMM10, TIMM13, TIMM17A, TIMP2, TMEM106C, TMEM160, TMEM198, TMEM208, TMEM242, TMEM256, TMEM258, TMEM86B, TMEM91, TNFRSF13B, TNIP2, TNNT3, TOMM22, TOMM40, TOMM5, TOMM7, TPRA1, TPSB2, TRIM63, TRIP10, TRIR, TRMT61A, TRMT9B, TSC22D3, TSKS, TSPAN32, TSPO, TSSC4, TTC36, TXNDC17, TYROBP, UBE2J2, UBE2S, UCP1, UFSP1, USP2, USP35, WDR83, WDR91, WFIKKN1, WWC1, ZFAND2A, ZMYND19, ZNF276, ZNF296, ZNF428, ZNF469, ZNF48, ZNF787
Column: 42003_2023_4523_MOESM3_ESM.xlsx-D3-Unnamed_51
Caption: Across all 250 adipose tissue samples, a total of **1**  Supplementary Data 1-45

Genes (501): ABCA10, ABCC3, ABL2, ADAM19, ADAMTS12, ADAMTS17, ADAMTS18, ADAMTS19, ADAMTS9, ADAMTSL5, ADAP2, ADCY9, ADCYAP1R1, ADGRB1, ADGRL3, ADRA1D, AGRN, AHNAK2, AHR, AJUBA, ALDH1A2, ALPK1, AMER1, AMHR2, ANK3, ANKRD34A, ANKRD44, ANKRD50, ANKRD66, ANO1, APAF1, APBA1, AR, ARHGAP18, ARHGAP28, ARHGEF17, ARL13A, ARMCX4, ARSI, ARSL, ATM, ATP10A, ATP1B2, ATP2A3, ATP2C2, ATP7A, ATP7B, ATP8A1, BAHCC1, BAZ2B, BCAR3, BDNF, BEAN1, BICD1, BMPR2, C1QTNF6, C2CD4B, CACNB2, CACNG7, CADM3, CAMK2G, CAMKV, CAND2, CARNS1, CATSPERT, CCDC141, CCDC8, CCDC88C, CCM2L, CCSER1, CD1D, CD274, CD300LG, CD47, CD93, CDC42BPA, CDH11, CDH15, CDH3, CDH5, CDKL5, CDRT4, CFAP206, CFAP69, CFI, CHD6, CHP2, CHRNA1, CHST3, CLIP1, CLMN, CNTNAP1, COL1A1, COL1A2, COL21A1, COL27A1, COL5A1, COL8A1, COL8A2, COLGALT2, CPT1C, CRAMP1, CSF2RB, CSGALNACT1, CTNNA3, CTNND1, CTTNBP2, DACH1, DDR2, DGKE, DGKH, DIO2, DIPK2B, DLX5, DMTN, DNM3, DOCK4, DOCK9, DOP1B, DPF3, DPY19L3, DRC9, DST, E2F7, EBF4, EDNRA, EFCAB5, EGFLAM, ELF4, ELMOD1, ENTPD5, EOGT, EP400, EPHA10, EPHA4, ERAP2, ESRRG, EVC2, FAM117A, FAM124B, FAM13C, FAM43A, FAS, FAT1, FAT4, FBN1, FBXL20, FBXO32, FBXO40, FBXO41, FCHSD2, FGD6, FHAD1, FILIP1, FLNC, FLT1, FMO2, FOXD3, FREM1, FRYL, GAB3, GAL3ST2, GANC, GAS2L3, GASK1B, GBP6, GBX1, GCGR, GDF7, GEN1, GHSR, GIPC3, GJC1, GK5, GLI3, GLP1R, GLTPD2, GPR153, GPR179, GPR20, GPR21, GRAMD1B, GREB1L, GRID2, GRIP2, GUCY1A1, GUCY1B1, GVQW3, HBB, HCAR1, HCAR2, HECTD4, HERC1, HERC2, HID1, HOMER2, HOXB6, HSPB6, HYCC1, IDO1, IGDCC4, IKZF2, IL15, IL23A, ILDR2, IMPDH1, IMPG2, INO80D, INSC, IQSEC2, IRAG1, ITGA4, ITGB8, ITPR1, JAM2, JARID2, JMJD1C, KCNB1, KCNC4, KCNK4, KCNK6, KCTD8, KDM1B, KDM5A, KDR, KIAA1217, KIAA1671, KIF14, KIF26A, KISS1R, KLHL28, KLHL29, KLHL3, KLHL33, KMT2D, L3MBTL1, LAMA3, LAMA5, LBH, LENEP, LEPR, LGALS12, LIMCH1, LIMD1, LKAAEAR1, LNPEP, LOXL3, LRIG1, LRP11, LRRC10B, LRRC17, LRRC19, LRRC27, LRRC32, LRRC58, LRRC7, LTBP2, LZTS1, MACF1, MAGEL2, MAN1C1, MAP1LC3C, MAP2, MAP3K1, MAP3K15, MAPT, MCTP1, MDM4, MECOM, MEF2C, MEGF10, MEGF6, MEOX1, MERTK, METTL24, MID2, MRTFB, MTCL1, MTMR11, MXRA5, MYBPH, MYO10, MYO16, MYO18A, MYO1B, MYZAP, NAV2, NAV3, NBEAL1, NCKAP5L, NCOA7, NDST3, NEBL, NEURL1B, NEURL3, NEXMIF, NFIB, NFKBIZ, NHSL2, NLRC5, NOTCH3, NOX4, NQO1, NREP, NRIP2, NRP1, NRP2, NSD1, NUAK1, NYNRIN, OGA, OGT, OLFML2A, OPTC, OTOGL, P2RX5, P2RX6, PAG1, PAK3, PAPLN, PARP3, PCDH1, PCDH18, PCK1, PDE2A, PDE4C, PDE5A, PDGFC, PDGFRA, PDGFRB, PEAR1, PGGHG, PHACTR1, PIK3C2B, PLAU, PLCB4, PLEKHA7, PLEKHG2, PLEKHH2, PM20D2, POU2F1, POU6F1, PPDPFL, PPEF2, PPM1K, PPP1R12B, PPP1R16B, PPP1R9A, PRDM1, PRELP, PRIMA1, PRKDC, PRR12, PRR15, PRRG3, PRRX1, PSCA, PSD3, PTCH2, PTGIR, PTP4A3, PTPN13, PTPN14, PWWP3B, RAP1GAP2, RAPH1, RASD2, RASGRF2, RASSF9, RBM33, RCAN3, REEP1, REM1, RERG, RERGL, RFLNB, RFX7, RGL3, RGS5, RGS6, RGS7BP, RGS8, RHOBTB1, RNASEL, RNF213, ROBO1, RRAD, RUNX2, SACS, SALL4, SARDH, SCAI, SCN7A, SCN9A, SCRN1, SCUBE1, SDC3, SDS, SELL, SEMA5A, SEMA5B, SEMA6A, SEMA6D, SEPTIN8, SERPINB11, SERPINF2, SETBP1, SFMBT2, SGIP1, SH3PXD2A, SH3TC2, SHANK3, SLC12A2, SLC16A4, SLC43A2, SLC46A1, SLC60A1, SLC6A2, SLC7A4, SLC8A1, SLIT2, SLITRK5, SMARCA2, SORBS2, SOWAHB, SP7, SPARCL1, SPATA13, SPATA46, SPATC1, SPECC1, SRRM4, SSH2, ST8SIA4, STARD9, STK17B, STON2, STXBP1, SUSD2, SUSD5, SYNE1, SYNE2, SYNM, TANC2, TBX18, TBX21, TBX5, TBXA2R, TET2, TG, THBS4, THSD7A, TIE1, TIPE1, TLL1, TMED8, TMEM106A, TMEM119, TMEM170B, TNFSF10, TNFSF4, TNRC18, TNRC6C, TP53INP1, TRAM2, TRANK1, TRERF1, TRIL, TRIO, TRPC3, TRPC6, TTC28, TTLL7, TUB, UBN2, UCHL1, USF3, VANGL1, VCAN, VWF, WDR6, WNT5A, ZBTB20, ZBTB25, ZBTB26, ZBTB32, ZC3HAV1, ZC3HAV1L, ZDHHC15, ZFP36L1, ZMIZ1, ZMYM3, ZNF423, ZNF461, ZNF521, ZNF618, ZNF683, ZNF774, ZNF862, ZNF875, ZSCAN25
Column: 42003_2023_4523_MOESM3_ESM.xlsx-D3-Unnamed_54
Caption: Across all 250 adipose tissue samples, a total of **1**  Supplementary Data 1-45

Genes (408): A3GALT2, ABCF2, ABHD17A, ACYP1, ADORA2B, ADRB3, AEN, AGT, AK6, ANKRD9, ANKS3, AP2S1, APIP, ARHGAP10, ASMTL, ATOH8, ATP5F1D, ATP5F1E, ATP5MF, ATP5PO, ATP6V0D1, ATRIP, AURKAIP1, AVPI1, B9D1, BATF3, BCL2L1, BCL7C, BOP1, BRIX1, CALY, CCDC124, CCL21, CDC26, CDKN1A, CDKN1C, CDPF1, CEBPD, CELF4, CENPP, CHCHD4, CHCHD6, CHKA, CHMP2A, CIDEA, CITED1, CLTB, CMAS, CMC1, CMC2, COA8, COMMD4, COPS6, CRYBA1, CRYM, CST3, CST6, CTH, CTPS1, CXXC5, CYP17A1, DCUN1D5, DEGS1, DIO3, DKKL1, DNLZ, DNTT, DPM3, DPT, DRAP1, DRG1, DYNLRB1, ECI1, EDF1, EEF1D, EFCAB9, EFHB, EIF1AX, EIF2B2, EIF3D, EIF3G, EIF4A1, ELOB, EMC2, EMC6, EMG1, ENTPD2, ERICH2, ETV2, EXOSC4, EXOSC5, EXOSC6, FABP4, FAM234A, FASTKD4, FAU, FBL, FFAR4, FHIT, FHOD1, FKBP5, FKBPL, FSTL3, GADD45B, GADD45GIP1, GCAT, GCHFR, GINS4, GNL2, GNL3, GNMT, GPATCH4, GPR146, GPX1, GPX3, GPX4, GRWD1, GTF2F1, GTPBP4, HAGHL, HAND2, HERPUD1, HINT1, HMOX2, HRAS, HYI, IFT27, IMP4, IRX2, ITPKC, JAGN1, KLF15, KLHDC8A, KRT32, KRTAP1-1, KRTAP6-1, LAMTOR4, LAYN, LCAT, LENG1, LGALS1, LIPC, LLPH, LSM3, LTO1, LY6E, MBD3, MCRIP2, MED29, METTL1, METTL13, METTL23, METTL26, MFAP4, MGP, MICOS10, MICOS13, MIF, MIX23, MON1A, MOSPD1, MPV17L2, MRPL1, MRPL12, MRPL14, MRPL23, MRPL28, MRPL30, MRPL36, MRPL40, MRPL41, MRPL43, MRPL46, MRPL52, MRPL55, MRPL57, MRPS11, MRPS16, MRPS25, MRPS34, MRTO4, MSRB1, MTERF3, MTFP1, MVD, NAA10, NAA38, NACA, NCBP2AS2, NDUFA11, NDUFA13, NDUFA7, NDUFAF4, NDUFAF8, NDUFB10, NDUFB11, NDUFB7, NDUFB9, NDUFS4, NDUFS5, NDUFS6, NENF, NFKBIB, NHP2, NME3, NOB1, NOC2L, NOC4L, NOP16, NOP56, NOP58, NPM3, NTMT1, NUDC, NUDT14, NUPR1, NUPR2, PAM16, PAXX, PCP4L1, PCYT2, PDCL3, PDF, PES1, PFDN2, PFDN4, PFDN5, PGF, PGLS, PGP, PHC2, PIN1, PINX1, PLA2G2C, PLAC9, POLR1F, POLR1G, POLR2F, POLR2L, POLR3H, PPID, PPP1R1B, PRDX5, PRMT5, PSMA2, PSMA4, PSMB1, PSMB3, PSMC3, PSMC5, PSMD4, PSMD7, PSMG4, PTCD3, PTPMT1, PTX3, RABAC1, RANBP1, RANGAP1, RBM34, RBPJL, REX1BD, REXO4, RGCC, RHOV, RIOK2, RMP64, ROMO1, RPL11, RPL12, RPL13, RPL13A, RPL14, RPL18, RPL18A, RPL19, RPL21, RPL22, RPL22L1, RPL23A, RPL24, RPL27A, RPL28, RPL29, RPL30, RPL31, RPL32, RPL35, RPL35A, RPL36, RPL36A, RPL36AL, RPL37, RPL4, RPL7A, RPL7L1, RPL8, RPL9, RPLP0, RPLP1, RPLP2, RPP21, RPP38, RPP40, RPS10, RPS11, RPS12, RPS14, RPS15, RPS15A, RPS16, RPS17, RPS18, RPS19, RPS19BP1, RPS20, RPS21, RPS23, RPS24, RPS27, RPS27A, RPS28, RPS3A, RPS4X, RPS5, RPS6, RPS8, RPS9, RRP1, RRP1B, RRP9, RRS1, RSL1D1, RUVBL1, S100A13, S100A9, SAMD11, SAMM50, SCX, SDC4, SEC61G, SELENOH, SELENOP, SELENOS, SELENOW, SERTAD1, SF3B5, SFRP5, SHD, SIVA1, SIX2, SLC25A44, SLC3A2, SLX9, SMIM8, SMS, SNRNP25, SNRPC, SNRPD1, SNRPD2, SNRPG, SPON2, SRP19, TAF9, TCAIM, TENT5B, TFB2M, THAP7, TIMM10, TIMM17A, TIMM8A, TIMP2, TLCD1, TLCD2, TMA16, TMEM11, TMEM126A, TMEM126B, TMEM160, TMEM258, TOMM22, TOMM40, TP53INP2, TRIR, TRMT61A, TSC22D3, TSEN54, TSPO, TSR3, TTC36, UBE2S, UCHL3, UFSP1, UQCRH, WDR12, WDR4, WDR46, WDR74, WDR83, WDR89, WFIKKN1, ZMYND19, ZNF524, ZNF593, ZNF622, ZNF787, ZNHIT1, ZNHIT6
Column: 42003_2023_4523_MOESM3_ESM.xlsx-D3-Unnamed_57
Caption: Across all 250 adipose tissue samples, a total of **1**  Supplementary Data 1-45

Paper: PMC9908986 (part 2 of 13)
